Paper: PMC6900361
Gene lists read by software from the paper's tables and supplementary files (Rummagene). Names were converted to human gene symbols, whatever the organism studied; row order is not kept.

Column: MGG3-7-e962-s002.docx-0-ACMG_categories; MGG3-7-e962-s002.docx-0-ACMG_categories_4
Caption: patient having two candidate variants in two different genes (Tables 2, 3, and Table **S2**)  Click here for additional data file
Genes (10): INS HNF1B KCNJ11 NEUROD1 PDX1 HNF4A HNF1A ABCC8 GCK CEL

Column: MGG3-7-e962-s002.docx-0-ACMG_categories_1
Caption: patient having two candidate variants in two different genes (Tables 2, 3, and Table **S2**)  Click here for additional data file
Genes (11): PDX1 NEUROD1 HNF4A BIK HNF1A KCNJ11 INS ABCC8 GCK HNF1B CEL

Column: MGG3-7-e962-s002.docx-0-ACMG_categories_3
Caption: patient having two candidate variants in two different genes (Tables 2, 3, and Table **S2**)  Click here for additional data file
Genes (12): GCK HNF4A NEUROD1 NUB1 KCNJ11 CEL ELANE INS ABCC8 PDX1 HNF1B HNF1A

Column: MGG3-7-e962-s002.docx-0-ACMG_categories_5
Caption: patient having two candidate variants in two different genes (Tables 2, 3, and Table **S2**)  Click here for additional data file
Genes (12): HNF4A ELANE ABCC8 INS TMEM11 CEL NEUROD1 PDX1 GCK HNF1A HNF1B KCNJ11

Column: MGG3-7-e962-s002.docx-0-ACMG_categories_6
Caption: patient having two candidate variants in two different genes (Tables 2, 3, and Table **S2**)  Click here for additional data file
Genes (12): HNF4A CEL GCK PSEN2 PDX1 INS ELANE ABCC8 NEUROD1 KCNJ11 HNF1B HNF1A

Column: MGG3-7-e962-s002.docx-0-ACMG_categories_8
Caption: patient having two candidate variants in two different genes (Tables 2, 3, and Table **S2**)  Click here for additional data file
Genes (11): HNF1A KCNJ11 CEL GCK ABCC8 OCA2 HNF4A HNF1B NEUROD1 INS PDX1
